Source: Rummagene, which extracts columns of genes from supplementary tables. Genes are given as human symbols even where the study used another organism, and not in the table's order.

Genes (21): BARD1, BUB3, CCNA2, CDC25A, CDK2, CTCF, DCK, DHFR, H2AX, MYB, PAICS, PCNA, POLA1, POLA2, RAD21, RB1, RBL1, SMC3, TK1, TMPO, USP1
Column: MOL2-17-1228-s001.pdf-12-Gene_human
Caption: PVDF membranes (Immobilon‐P; Millipore, Burlington, MA, USA). Membranes were incubated with the primary (Table **S1**)  Fig. S1. Cyclin and CDK protein expression in yeast was confirmed by western blot. Fig. S2. Validation of the CDK6–SPY1 interaction. Fig. S3. CCNI, CDK6, and CDK5 expression in different tissues according to the GTEXPortal (https://www.gtexportal.org/home/). Fig. S4. Trapping and immunoprecipitation assays. Fig. S5. Quantitation of the in vitro kinase assay shown in Fig. 1E using pRb as substrate. Fig. S6. Structural analysis of CCNI. Fig. S7. Overexpression of CCNI and CCND1 in cancer cells. Fig. S8. Colony formation assays in A549 and Lovo cells. Fig. S9. Expression of cell cycle regulators in the cell lines displayed in Fig. 2A. Fig. S10. CDK6 silencing or inhibition abrogates CCNI‐induced cancer cell proliferation. Fig. S11. Control of cyclins downregulation. Fig. S12. CCNI overexpression in pRb‐null cell lines. Fig. S13. Effect of CCNI upregulation on the expression of E2F target genes. Fig. S14. Effect of CCNI downregulation on cell cycle entry. Fig. S15. CCNI expression in normal and primary tumor tissues. Fig. S16. The prognostic significance of CCNI depends on the disease context. Table S1. List of antibodies used. Table S2. List of primers used  Click here for additional data file

Paper: PMC10323892
